Paper: PMC11877030
Gene lists read by software from the paper's tables and supplementary files (Rummagene). Names were converted to human gene symbols, whatever the organism studied; row order is not kept.

Column: jnnp-96-2-s002.xlsx-Supplementary_Table_3-Name; jnnp-96-2-s002.xlsx-Supplementary_Table_3-ENSG_code
Genes (21): ACAT1, ACAT2, CYP51A1, DHCR24, DHCR7, EBP, FDFT1, FDPS, HMGCR, HMGCS1, HMGCS2, HSD17B7, LSS, MSMO1, MVD, MVK, NSDHL, PMVK, SC5D, SQLE, TM7SF2
